Paper: PMC3561036
Gene lists read by software from the paper's tables and supplementary files (Rummagene). Names were converted to human gene symbols, whatever the organism studied; row order is not kept.

Column: 2047-1440-1-9.nxml--Unnamed_1
Caption: A total of eleven proteins showed regulation according to the predefined criteria (Table **2**)  Up-regulated proteinsain AR/control urine samples compared to baseline shown for individual patientsGene IDCD74PIGRC3CPMASP2CD59IGFBP7EGFVASNLGALS3BPMEP1A
Genes (11): C3, CD59, CD74, CP, EGF, IGFBP7, LGALS3BP, MASP2, MEP1A, PIGR, VASN
